Paper: PMC9149434
Source: Rummagene, which extracts columns of genes from supplementary tables. Genes are given as human symbols even where the study used another organism, and not in the table's order.

Column: fpsyg-13-888383.nxml--Unnamed_0
Caption: According to the data in **Table 4**  Analysis of satisfaction factors of teaching evaluation psychology management1C1C2C3C4C5C6
Genes (5): C2, C6, C3, C4A, C5
